Paper: PMC12644568
Gene lists read by software from the paper's tables and supplementary files (Rummagene). Names were converted to human gene symbols, whatever the organism studied; row order is not kept.

Column: 41467_2025_65339_MOESM4_ESM.xlsx-cluster1_RBP-BOLL
Genes (25): CELF1, CELF4, CELF5, CPEB1, CPEB2, CPEB4, DAZ3, ELAVL4, FUBP1, FUBP3, HNRNPC, HNRNPCL1, KHSRP, PTBP1, PTBP3, PUF60, RALY, RBM15B, RBM24, RBM41, TIA1, TRNAU1AP, U2AF2, ZC3H14, ZNF638

Column: 41467_2025_65339_MOESM4_ESM.xlsx-cluster2_RBP-A1CF
Genes (49): BOLL, CELF1, CELF4, CELF5, CPEB1, CPEB2, CPEB4, DAZ3, DAZAP1, ELAVL4, FUBP1, FUBP3, HNRNPA0, HNRNPC, HNRNPCL1, HNRNPD, HNRNPDL, KHDRBS1, KHDRBS2, KHDRBS3, KHSRP, MSI1, PRR3, PTBP1, PTBP3, PUF60, PUM1, PUM2, RALY, RBM15B, RBM24, RBM41, RBM47, RBMS1, RBMS2, RBMS3, RC3H1, SF1, SFPQ, TIA1, TRNAU1AP, TUT1, U2AF2, UNK, ZC3H14, ZCRB1, ZFP36, ZNF326, ZNF638
